Gene lists read by software from the paper's tables and supplementary files (Rummagene). Names were converted to human gene symbols, whatever the organism studied; row order is not kept.

Genes (1480): CHGB PHACTR1 NIPSNAP3A PRKCE ITGA1 CYCS SEPTIN7 ACAT1 ARHGDIB PNP NPTX1 DBN1 EIF3G ARPC5 LOXL2 C4A COXFA4 EDC4 NDUFB8 HMOX1 ANXA7 HRAS SH3GLB2 MT-ATP6 CAPZA1 GSTM3 PCOLCE TOLLIP GRIA2 PSME3 JCHAIN PSD3 APCS GOLM1 EFTUD2 CPE FAHD1 SEC22B APOC3 LASP1 SV2B P4HB CSPG5 SYNPO SCN2A RPA1 FHOD1 MBP NDUFV1 EIF1 PLTP SNRPD2 ENG CHN1 ATXN10 VPS26B HSPA1B PSMA7 DNM3 VAMP1 CHD4 CTSB SEC11A YWHAH AMPH RAB4B AGAP2 KIAA0513 SCOC TBC1D10B MFN2 ATP5MF RAP1GDS1 COL4A1 DCUN1D1 MTCH1 RFTN1 PRKAR1B ARF5 GSK3A SLC12A2 CNTN1 TMEM126A IFT27 SYNGAP1 RRBP1 RTN3 DSP COX4I1 CLIC1 NCEH1 ARHGAP26 P3H1 SSR3 NIPSNAP1 KIF3A CEP41 PODXL OGDH RAP1A TRIM47 CASP3 UBTF GPI LGALS3 AP2M1 REPS2 DDAH1 ENO2 RSU1 FBN1 GAD1 HPRT1 SOD2 PPM1H RAB6B DPYSL4 EPRS1 NFS1 CIRBP NCAM2 NDUFS3 GNG3 CNRIP1 PCLO JAM3 C1R LAMA2 NDUFA5 UCHL1 TBC1D24 SLC8A1 CALM3 PLP1 LANCL1 HBG2 MSI1 AIF1 UBE2O GRIA1 TNS1 TINAGL1 SYNE1 GMPPB CACNB1 POLDIP3 CSPG4 TUBB6 ENO1 WDR13 ERC2 UBE2V2 ATP5PD HSPG2 DENND5A TAGLN3 RELCH ME1 TUBB2A IQSEC1 POSTN OSBPL9 PRPF31 TAGLN CA1 MT-ND4 DHX57 SRRT AUH LINGO1 NUDT21 SLC16A1 AP2A2 SRCIN1 FLNB ITIH4 ITGB8 RRP9 CKB PIK3C2A STX1A SLC25A22 CD36 HGH1 TIMM22 SLC6A9 CAP2 SEPTIN3 UBXN6 PLOD2 PHYHIP TGFB1I1 CPLX1 NIBAN2 TPM3 HAGH SERPINB1 YWHAG ITIH5 ARFGEF3 DLGAP3 SEPTIN11 C1QC TSG101 PLOD1 SLC44A1 ZNF326 AASDHPPT RBFOX1 PPP3CB PPFIA2 TUBB4B HK2 ICAM1 ANK3 CLASP2 EIF3B SFXN3 SNPH SNRPF STXBP5 XPO1 A2M MAP2K1 ARPC4 CSNK2A1 AKAP7 ITSN1 PIN1 MYO1D SPTBN2 SPARC GDA S100A10 CHD9 ROGDI ATP6V0D2 PGM2 UNC13A SLC4A1 MAPK1 MPP1 SAFB2 CDC50A RPS6KA2 PDK3 EHD3 TUBB4A NUP35 HBB FGA PDK1 PSMG1 PPM1F ABI2 DPT CACNA2D1 ACSF3 ATP6V0C NDUFA7 NDUFB3 SSB SEC24B NRXN2 PIP4K2A CRYM IGSF8 EFEMP1 UBA6 COL12A1 NHERF2 ATP9A EMILIN1 NQO1 PSPH HP OPALIN DIRAS2 PTPRN ATP5MG MGLL PSAP GABBR1 PTGIS SLC4A10 ZYX SERPINF2 APOH ATP5F1A SCAMP3 G3BP1 B4GAT1 RBMX NUP205 HSPA6 RAP1GAP GABRA1 TSLIG3A ARRB1 EPB41L1 SPTA1 MPP2 RPS8 FLOT1 PYGL MFGE8 PSMC2 CYFIP2 ATP2B1 EPS15 LCP1 GPRIN1 OXR1 S100A1 UQCRFS1 APOO SLC6A1 NDUFB6 VAPB PSMB10 BCKDHA DNAJC6 PRDX5 ITGB3 NDUFS5 GABRB3 PDGFRB PLCB1 CACNG8 DCTN2 PFKM MRC1 DARS2 PFAS CHGA ATP5F1C MTCH2 HBA1 CSRP1 SGIP1 DNAJB1 DLGAP1 FAM184A PPP1R7 ATPAF1 TUBB3 ATP1B1 GJA1 PPP1R12A ACTR2 COL14A1 NDUFC2 ATCAY AFG3L2 SERPINI1 CPPED1 LYZ PPP1R18 MAP1S UBXN7 MAPK3 CTBP1 AP2S1 SYNCRIP SV2A GRB2 RTN1 APOE OPCML DNAJC8 LAMA5 CS NAA50 NAXD DDRGK1 FGG SDHA NDUFA9 ERLIN2 PPP1R1B SPTB STOM LGI3 MYL12A WBP2 ERO1A PDE1A CDH13 SELENBP1 H2AX PFKP CPNE5 CAMK2A STK32C GABRB2 PREPL PDLIM5 PTPRD AGRN SEL1L MYO1F NCS1 PAK3 EPS15L1 AZGP1 PRMT5 PALM2AKAP2 ELAVL4 WASF1 PHGDH NDUFS1 DPP6 UGDH SMYD5 CD74 PSMD3 CADM4 PALLD CTTNBP2 COL1A1 ARHGAP23 PPP1R21 ATP6V1H HRG SRP19 NRXN3 FBLN1 VCAM1 AKAP5 MAGT1 SPTBN1 VASP CAMK4 MYLK DLG2 CAT MCM7 TAGLN2 ATAT1 EPB41L3 GIT1 PPFIA3 NEFM PRKAR2B CUL2 SLC60A1 ATP1A3 STXBP5L FBLN5 DCTN1 MGST3 NEBL GOT1 SF3B6 PTX3 CYB5R3 SERPINH1 PRR36 DNM1L ALDH6A1 RAB5B ASNS RBBP9 SMAP2 KYAT3 PAICS MYL6 HSPA4L CUTA CACNB3 LTF BSN PCBP2 SULT4A1 NT5DC2 ATP1B3 DNM1 RASAL1 PEX5L ACO2 PDLIM2 ACTR3 PTPA OAT PNPLA6 TPM4 NOVA1 OGT CAMSAP3 NCDN CAMKV PCYT2 PARVA PCSK1N TPI1 PGAM1 TLN1 DNAJB6 GRIA3 ACYP1 EPS8 MCM6 FLT1 SIRPA ACOT13 ARPC1A GYS1 AAK1 SBF1 LCMT1 PC AK4 AOC3 SLC25A24 DMTN ITGA5 SSR1 PCCA ATG3 CPLX2 MVP TXNDC17 AHNAK PEA15 NTM PLG ARCN1 SYT1 NDUFS2 TRIM2 MAPRE2 FAM241B PACS1 SCAI BAZ1B RPN2 PSMF1 ABHD10 CRTAP VPS45 PTGES2 FANCD2 VDAC1 EPHX2 KHDRBS3 CTSZ CLVS2 PRKACB ALOX5AP CTNNB1 AGPAT1 WDR7 MAPRE3 EFHD2 POFUT1 PPM1G PAPSS2 GPM6B DPYSL2 OPTN CADM2 ATP1B2 MADD SDR39U1 DOC2A GDAP1 TOP2B ITIH2 NPDC1 ADD3 FASTKD4 PHF24 GBE1 CA4 C2CD2L TCEAL3 F13A1 HBD SUN2 MATR3 SPTAN1 PXDN NECAB2 COPG1 FAM162A RAB18 NAMPT FADS2 SNAP25 TFG CCAR1 LETM1 OGN CORO1A AK5 FKBP8 SLC2A14 RPL15 HSD17B10 SLC9A6 LUC7L3 HLA-DRB1 ATIC WDR37 SOD1 OTUB1 GSDME STING1 GATD1 GDI2 EBF2 THY1 SPTBN4 PLCG1 C3 PYGB PDHX NAPG PCMT1 TUBA1A IDH3A ACTA2 SHMT2 FBXO41 PSMC5 NDUFB10 ALDH5A1 TYMP NPTXR ATP2A2 PAK1 S100A9 PCDHGC3 LANCL2 POLR2B COX7C PRRT2 APPL2 PRRT1 SH3BGRL2 KCNA2 ATP6V1F OGDHL EPDR1 MYH9 CNTNAP1 LGI1 TGFBI COL4A2 CAV1 PIP5K1C CCK LUM SELENOF CA2 NDUFS6 GABARAPL1 GOT2 OLFM1 SYNPR ATP6V0D1 NAPB MFSD6 C1QB TMX2 NECTIN1 PLD3 ICAM5 DCN SH3GL3 NHERF1 HSPH1 ROCK2 ASS1 TSC22D4 PDYN AP3B2 MYBBP1A PHLDB1 GPM6A ANXA1 BCHE C12orf57 MOG PRELP STUM LRRC59 RHOB CLSTN1 SLC27A3 PRXL2A SLC25A13 TMOD3 PREX1 NFASC SAMHD1 NONO PPP1R9B BCAM IFIT1 CP RALY CADPS NOL3 OXCT1 PABPC4 TTN AEBP1 RPL31 PGP C4BPA RGS7 PMVK VAT1L PURA BLVRB SCAMP5 ASRGL1 TNR TAX1BP3 GPR37L1 FSCN1 GABRG2 TMEM109 CRMP1 ATP5F1D MYOF PALM SNAP29 PPBP H3C15 ISOC2 SMC1A GYPA MSN ALDH1A1 RAB35 PDXK SLC30A3 DLAT DNAJC5 PRDX3 CD14 PRKACA PECAM1 COL5A3 GABARAPL2 WFS1 PFDN5 IQSEC2 PRKCG COL18A1 VAMP2 GGT5 MAP4K4 MAOA POLR2E NDUFB5 SYN2 FBXO2 TXLNA ENPEP CCDC88A POR ACTR1A VWA1 MAG LDHA SNX8 EPHX1 NDUFS7 PCDH7 RALA APBB1 SLC25A3 CSTF2 EPN1 LGALSL NAPA BIN1 MAP2K4 DNAJC10 SERPINA1 ATP5PB NDUFA11 MTHFD1 EPB41L2 TMT1B PTPRZ1 IGSF21 SLC1A2 SLC25A5 DNAJA2 FN3K LHPP STXBP6 PEBP1 ARHGEF7 HPCAL4 LAMC1 MAPT CYC1 COX5B HSPA4 GNAO1 AP1S1 SFN RAB39B SLC12A5 ILK SERPINA3 ANP32E UQCRQ UBXN4 ESYT1 FERMT3 TLN2 PRPSAP1 NRGN LAMB2 STK24 LCP2 GABBR2 LXN PCDH1 ATP6V1E1 COL6A1 CPNE6 DPYD HNRNPH2 FLOT2 COX6B1 CAMK2B SLC2A13 CDK5 GRIPAP1 ENTPD1 IGBP1 COX6C CARMIL2 RBM3 BRSK1 RAB1A BCAS3 AQP1 EIF3C FXYD1 TUBA8 H2BC1 EHD2 ATP5PO MT-ND5 SLC25A11 SLC2A1 LLGL1 SUCLA2 ALDH2 BDH1 TM9SF4 SGSM1 BSG MAP1A KCTD16 DYSF GAS7 PTGDS INA AKR1C3 MBLAC2 SCAMP1 APOB TOMM70 UBQLN2 UFD1 CFL1 MCAM ADD1 TCEAL5 TTYH1 NID2 CAMKK1 CEP170B LIMS1 NDUFB9 VDAC3 COX5A CNKSR2 PKM TPD52L1 NAPEPLD GMPS NEGR1 TMX1 TRIM3 DNAJB4 RAC1 LIN7B CNP FABP3 TOM1L2 SLC32A1 CD47 SLC6A17 CHCHD6 CRIP2 KBTBD11 GLUL HDLBP RPL17 PI4KA RAB14 ATP6V1A DES HSP90AA1 HOMER1 VGF ALDH4A1 LOC102724159 IGFBP7 OSTF1 CYRIA ACTC1 SNRPN AZU1 DNAJC11 QDPR NCALD SNCG GDI1 SMS PLEKHB1 PACSIN1 NDRG3 FARSB SYP SAP18 ITPK1 AGO1 PITHD1 SLC25A46 CCDC61 SNU13 GIMAP4 LRPPRC AKAP12 YKT6 CHCHD3 PLXNA4 UQCRB ANPEP MYADM H1-3 THNSL1 ATL1 FCGR3A MT-ND6 IDH3B NSF PIP4K2C DYNC1I1 BTBD17 SEPTIN4 H1-4 TCEA1 COL6A3 ARPC3 LAMC3 C1S GLUD1 SYN1 VDAC2 FGB SEPTIN6 NEFL RUFY3 KIF5C CHP1 KIF21A NDUFA13 RPH3A SHANK2 DCTN3 GPHN FIP1L1 IPO4 MDH1 CAMKK2 CORO1B BGN ANXA6 GAPDH PIR STAM SARS2 ZNF512 PPIB NCBP1 DLG3 USP46 RAB3B SPR MRAS GMFG RYR2 SERPINF1 ITGAV NECAB1 ACOT9 EPHA4 CLTB CCNY SLC25A6 ITGB1 MYH14 SYN3 ATP6V1G2 STX1B TOM1 FKBP9 PML RTN4 ANKS1B ATP6AP1 SART1 RETSAT GPD2 CYRIB CMAS XRN2 VCL LGALS9 C9 ARPC2 UAP1L1 TCP11L1 MAP6 MECR CADM3 FXYD6 RAB2A LGMN RPL7 TNFAIP8 WDR1 YWHAZ HNRNPAB RAB10 RAD21 PDXP ATP2B2 SYNGR1 SLC17A7 ADSS1 UQCRC1 PLS3 GRM3 TFAM SLC7A14 S100A8 FBLN2 PSMD2 NDUFA10 SNAP91 ARF1 SFXN1 PCYT1A EIF2S2 DCX KCNAB2 LAMA4 SNTA1 ATP5PF KIF2A NEFH REEP5 HCLS1 AP2A1 DLD SRGAP2 TTC7B FBLL1 PIGT NDUFS4 LRP1 CALD1 NNT TMED9 ITGA2B PDPR TGM2 MYO1C P4HA1 DEFA3 NFIA AGAP3 NRCAM ARPP19 PDE2A PDE1B SLC8A2 CKAP4 SYNJ1 SQOR CAVIN1 DOK3 PCNA SRGAP3 PDHB NPTN NGEF GSN SNX5 TPPP TMCO1 IL1RAP DPP10 ACTN4 CFH FKBP10 COPA MTCL3 SGTB KRAS LMNA TNS3 CKMT1A HSDL1 GMDS SYNGR3 TPD52 DIRAS1 MMRN1 UBQLN1 LAMB1 NDUFB4 LIG3 ACSL6 CD9 IMPA1 LBR ATP5F1B RNF214 PEPD SCG2 SLC25A4 FTL MYL9 CNN3 TPRG1L PDHA1 SUSD2 ATP1A2 ADD2 PPP2R1A CIT NRXN1 GNAZ F8A1 COLGALT1 FBLIM1 HNRNPA0 PICALM ANK2 HLA-DPB1 SDC3 PYGM ATP8A2 AMER3 RAB3C ADAM23 CUL4B MKI67 CD44 FAM169A RABL6 H1-2 SEC23A FH VPS35 ACSL1 SMARCA5 OMG SLC27A4 EHD4 CAMK1D HAPLN4 NCKIPSD NDUFB2 HMGCL DNAJA4 GLS ATL2 NDRG4 ABCE1 NDUFV2 BAG3 EIF5B ECM1 MAP6D1 VTN HK1 ANK1 RAB3A ACTN2 SIK3 BCAN TMOD2 VSNL1 OPA1 MMP14 ATP2B4 TPM1 PCSK1 CBX3 USP11 STXBP1 MNDA CDH6 EIF3I ACLY DMXL2 XPOT SYT12 RNMT PPFIBP1 CNTNAP2 ATP8A1 SLC25A12 DNAJB2 FLNA SNRK STXBP3 NUP210 HAPLN2 CLTC INPP4A CSE1L LSM14B MAP2 KCNMA1 SPARCL1 TXNDC5 ERMN MGST1 CRAT CNN2 ALDH18A1 RIMS1 LSAMP PLEKHO2 MAPK8IP3 SNRPD1 HSPA12B EIF4A2 GABRB1 STAB1 MAP4 C5 COX7A2L UHRF1 ATP6V1D SLC1A4 PPP3CA RCC2 NID1 DDOST DCTN4 TNC BSCL2 BASP1 ABR ARFGAP1 OLA1 GGT7 ATP6V1B2 AK1 ALDOC GPNMB CAP1 S100A11 ACOT7 PLCD3 NECAP1 UQCRC2 SLC3A2 DDX5 SMAD9 IGLL5 PCCB PRKG1 SVIP CNOT12 NDRG2 STX7 MRPL12 WDR47 MAGED2 PFN2 HSPA12A APOA1 NCKAP1 DOCK4 APP NDUFA8 ACTR3B GRIN1 ACTB SKP1 SHANK3 MYH11 COPB2 COL1A2 MLC1 ABLIM2 GPR158 ITGA6 ACYP2 MAL2 HAPLN1 MYO1B GNB5 ITGA2 ISYNA1 EIF1AX COX7A2 FABP7 COPS5 ITPR1 YWHAB ARHGAP1 SNCA JUP MMRN2 AP3M2 SNCB PTK2B NUMBL DDX21 HPCA CCDC6 NDUFB11 ARHGAP44 PCDH9 NQO2 NIPSNAP3B TWF1 TUBA4A SSR4 MICAL3 PTPRC L1CAM DLST ACADM ATP5MK HDAC2 ITIH1 PFN1 GAP43 PTPRS LMNB2 NT5DC3 TSC22D1 ENAH SCP2 RAP2A ECHS1 ACBD7 FTH1 COL15A1 PLLP LZTFL1 AIP FN1 PCP4 CEND1 ME3 ATP5ME CTBP2 UTRN FSD1 PRNP UGP2 STMN2 CALB2 GAD2 IMMT TMEM33 TRMT112 COX7A1 HSPA9 PHYHIPL RBP4 CD200 PIP4K2B NRP1 CARS1 AP3M1 RPS4X ARPC1B NCAM1 H3-3B DLG1 ACTN1 EFHD1 ATP6V1C1 MINK1 MDH2 FXYD7 PRKCB KIF13B LGALS1 EIF2S1 CISD1 VWF BTBD8 CRKL RAB2B HLA-DRA ARMC1 CASKIN1 WASF3 KANK2 PGM2L1 SNTB1 CD99L2 PTBP2 KARS1 HSPBP1 IRGQ KLC2 ANXA3 TNPO1 MYO5A RAPGEF2 AP2B1 NBEA PLCXD3 CACYBP ATP6V0A1 SYT7 BAIAP2 UQCR10 ATP2B3 RAB27B NDRG1 NDEL1 LOC400499 COPB1 RHOT1 CD163 IDH3G EEF1A2 DUT GBA1 CNTN2 PDLIM1 RAPGEF4 MMP9 PKIA HNRNPC DPYSL5 STUB1 TUBG2 RRAS SH3GL2 HMOX2 MOXD1 PDLIM7 INF2 ATP1A1 GLRX5 MAPK10 KIF1A UROD RCN3 COL6A2 TF KNG1 MT-CO2 NDUFA12
Column: 41467_2021_27667_MOESM5_ESM.xlsx-Sheet_1_-_proteogenomic_marker-Gene_vector
Caption: performed proteogenomic comparisons using Spearman rank correlations with transcriptional profiles from Ivy GAP (Fig. **3**)  Supplemental Data S3. Proteogenomic comparisons between gene sets

Genes (1296): ATPAF1 TOMM70 ARCN1 VAMP2 FBLN2 FABP3 ATP6V0D2 PRKCE COL15A1 PAPSS2 AK1 NEFM PLP1 CNTNAP1 BAG3 EIF1AX KIF2A SNAP25 KNG1 BSG TMOD3 CLSTN1 PLXNA4 LMNA RAP1GDS1 SELENBP1 CACNG8 SPTB MT-ATP6 STAB1 ATP5MK SF3B6 SAP18 RAP1GAP PIP4K2C CACNB1 PNPLA6 TCEAL3 PITHD1 LAMA5 SIK3 TXNDC5 TAGLN AGPAT1 ATP5PD SRCIN1 CD99L2 PHLDB1 IDH3A ALDH4A1 HNRNPAB MAPRE3 TPM1 TXLNA IQSEC2 DDX5 TMED9 CSTF2 CNKSR2 UBXN6 PRXL2A UBXN4 FARSB PDLIM2 LRPPRC ACAT1 RAB14 DSP RBM3 WDR37 ATP1B1 AP3M2 BASP1 PTK2B PDLIM7 GSK3A ATP6V1H GRIA2 MT-ND4 DHX57 GPM6B DNAJC8 RPN2 FKBP8 S100A8 GPM6A VSNL1 STUM BSCL2 ATAT1 MYH14 PSME3 DNAJC11 FKBP10 CNP WDR13 ECM1 EIF3G MTCH1 GDI2 PGK1 STXBP1 SYNPO TTC7B HBB ARMC1 RAP2A ACOT9 ATP5F1D LHPP YKT6 RPS4X APOC3 ATP2B1 SYT7 RCC2 GABRA1 PPM1H CTSZ ATP6V1E1 PIK3C2A TPI1 OLFM1 HSPA12A PREPL AHNAK NIPSNAP3A PARVA GBE1 PDHB TOP2B ARPC2 C9 NDUFA13 ATL1 CAMKK2 UBE2O ABHD10 TRMT112 AGAP2 ATP5F1B RPH3A LCP2 ATP6V0A1 ARRB1 ATP5PF ACTA2 NECAB2 VPS26B HLA-DRA AZU1 APP ALDOC KBTBD11 DCTN1 PDE2A ATP8A1 CORO1B SYT12 ARFGEF3 WASF3 PODXL PTGIS IDH3G DLG2 MYH11 COXFA4 SNRPD1 SCAMP1 CKAP4 SV2B MMP14 NQO2 LUC7L3 DNAJB2 WDR1 C1R PIN1 SH3GL2 CEP41 TUBG2 HBA1 MAGED2 ANK2 MAP2 ACTN4 SLC2A13 SLC25A4 TRIM47 RALY MAPK10 AAK1 OLA1 STXBP5L MYOF NIBAN2 DMXL2 SEL1L COL18A1 CD163 PRKCB TOM1 RPL31 AP2B1 MYL9 LAMB1 NCKIPSD ATP6V1C1 EIF3B COL4A1 HSD17B10 ABR MAP2K4 GABRB2 ESYT1 H3-3B PLLP GPR37L1 MPP1 NGEF AIF1 DCTN4 CNN3 PRRT1 SFXN1 XRN2 BTBD8 PRKACB GABBR1 UGDH MYO1C NRP1 OGT CNTNAP2 VPS45 LUM TTYH1 DDX21 ANK3 PLOD2 LETM1 CCAR1 PDPR LBR OSTF1 CORO1A RAB2B TPPP SUCLA2 ENO2 HSPG2 PC PLG VAT1L PDHA1 RRAS PPP1R12A PTPRC BCAM LRRC59 ATP6V1A SSR3 POLDIP3 IGFBP7 ARPC4 COL6A1 BCAN SNCG LLGL1 CHGB ACSF3 CLIC1 SNPH EHD2 GABARAPL2 DNM3 RPL15 HSPA12B CUL4B CADM3 APOH MAP1A DIRAS1 CALM3 GIMAP4 B4GAT1 DBN1 CISD1 ME3 L1CAM FTH1 LTF PALM PRNP GDAP1 CAMSAP3 CHD9 NFASC TBC1D24 COLGALT1 SERPINH1 PAK1 BSN ATP6V1F CCNY ANXA1 ITPR1 NBEA SHANK3 CPLX1 CHP1 H2BC1 PRKCG TMOD2 AMER3 TIMM22 PPIB CAMKV TMEM33 SERPINF2 COPG1 MAPK1 GAD1 GOT1 UCHL1 LXN NDUFS6 CYB5R3 SELENOF LCP1 ENAH DPYSL4 OXCT1 ARFGAP1 MOG MYBBP1A CAVIN1 MCAM NDUFB4 KIF5C CLVS2 CRKL ARPC5 IQSEC1 CP POSTN COX4I1 VPS35 NDUFV1 EPHA4 PURA OGDH CCK KRAS UBQLN1 ANXA6 OGDHL NDUFB9 SH3GL3 PDHX PMVK CAPZA1 ACTC1 PCP4 NHERF2 THNSL1 DYNC1I1 TPM3 GLS TOM1L2 CAMK2A GDA PRKACA AKAP12 SSB ADAM23 LOC102724159 NEFH MAP1S NPTN HOMER1 RPL7 RETSAT AP2A1 NDUFS3 VAPB SERPINA1 PRKAR2B CAT ATP1A2 NDUFC2 LAMA2 GPD2 DNM1L ATP1A1 ADD1 KHDRBS3 DNAJC10 SNCB PLS3 ZNF512 SDHA PIGT PALLD LSM14B FERMT3 SYNGAP1 BDH1 COX6B1 INF2 ICAM5 TMX2 CHGA SEC22B CCDC6 TUBB6 MECR CLTB MYL12A PRPSAP1 HSPH1 SNCA ELAVL4 COX7A2L STING1 GMFG BAIAP2 PSMF1 PRR36 COPA TFAM GOLM1 CHD4 MRPL12 SCN2A C1QB UBTF FKBP9 RASAL1 ACLY SFXN3 MGST3 MTCH2 ARHGAP26 TPD52L1 SLC30A3 ASNS LGALS9 ATXN10 AOC3 SQOR NUDT21 NDUFA7 COL14A1 PCMT1 MFGE8 SLC25A13 FSD1 GSTM3 CTBP1 DARS2 NDUFA11 TNFAIP8 NAPEPLD MBP COL6A3 ANPEP YWHAB A2M SLC27A3 HDAC2 COL4A2 PPP1R18 MT-ND5 NAA50 SPTA1 MMP9 KLC2 EFHD1 ATP1A3 NID1 HGH1 DNM1 RAPGEF2 ISOC2 EMILIN1 LMNB2 ACTR3B SERPINB1 PCBP2 FBLN5 PDXP PLTP LRP1 SYN3 MCM6 VGF LGALSL NEBL EPDR1 S100A9 LIN7B C5 TUBA1A ATP5F1C CYCS PKIA SMYD5 CALD1 TSLIG3A SLC8A1 SGIP1 WDR47 ZYX PACS1 CA4 ARHGAP23 PHYHIP SPTAN1 SEPTIN11 KCNAB2 OPA1 NDUFS5 CD74 CRTAP KIF1A IFT27 ACOT13 STXBP6 FN1 SLC60A1 CPNE6 CD36 TSG101 SLC25A11 PIR G3BP1 CAP2 SARS2 MAPRE2 RAB5B NTM C1S BTBD17 NCBP1 UHRF1 DNAJA2 ATP1B2 VWA1 SCAMP5 GAPDH CUTA HMOX2 MFN2 APOA1 HAPLN2 FGG ATP2B2 POFUT1 PGM2L1 CD47 FBLIM1 EPHX2 MYO5A GRIPAP1 CIRBP SNX8 CARMIL2 MCM7 DLST PCLO AP2S1 PDGFRB ALDH5A1 FXYD1 HSPA4L PLCXD3 TUBB3 ANK1 HLA-DRB1 DPYSL2 SMAD9 NAXD UQCRFS1 FLNA RAB2A RRBP1 DOC2A MT-CO2 ITIH1 COX7C MKI67 STK32C PCDH9 ERC2 ANKS1B EPB41L1 GOT2 AP2M1 RAB3C ATIC ZNF326 TNS1 TLN2 UROD TAX1BP3 MMRN1 FLOT2 TGM2 DNAJA4 MGLL BLVRB ROCK2 TXNDC17 ATP6AP1 PCDH7 NDUFS7 NEGR1 AZGP1 MAP4K4 FXYD6 SYNGR3 GLUL EDC4 UBA6 RNF214 MYO1B BAZ1B SSR4 GGT5 ARHGAP1 SIRPA ATP6V0D1 SLC16A1 CRYM MTHFD1 ACTR1A CAV1 DLG1 ENPEP OPTN REEP5 SEC23A GRM3 PPP2R1A BIN1 GGT7 TAGLN2 PTPA PCYT1A SYNGR1 FSCN1 RPA1 SLC1A2 EHD3 KYAT3 CYRIA KIF13B MAP6D1 DENND5A EEF1A2 DPT HPCAL4 EIF5B PRKG1 JCHAIN AK5 UQCR10 TFG DDAH1 FBXO2 ATL2 STXBP5 NECTIN1 NDUFB11 NRXN2 ARHGDIB SCAI CPLX2 NRXN1 SDR39U1 SH3GLB2 SNRPF EIF1 PDLIM1 TMX1 LYZ C4A FCGR3A INA IGBP1 CNN2 RAB3A ACTB TPRG1L EPN1 SYP SEC11A COPS5 VCL TUBA4A NID2 NONO FBLL1 SNRPD2 BRSK1 LZTFL1 EIF3C EFEMP1 C3 SEPTIN6 ATP5MG COL6A2 SUN2 ATP2B3 HPRT1 SNU13 NECAB1 CYFIP2 PPFIA3 ATP5F1A OTUB1 PEPD ACTR2 LAMA4 VDAC2 PLCD3 DPP10 TUBB4A NDUFB2 MRAS SRP19 CSPG5 YWHAZ NDUFB10 STX1B NPTX1 SVIP CARS1 RELCH SLC3A2 UQCRQ MDH1 RFTN1 DLD RBP4 RUFY3 SLC25A46 ATP6V1G2 LANCL2 FLT1 WDR7 MBLAC2 ROGDI CAMKK1 AGRN EFHD2 PLEKHO2 RAB18 OMG CD14 MPP2 F13A1 PFKP DPP6 CDH13 ILK SLC2A14 PI4KA ITGB8 ATP8A2 PEBP1 LIMS1 ACTR3 UBXN7 DIRAS2 ME1 ANP32E ABLIM2 EPRS1 RAB4B CUL2 DCX AMPH CA1 EHD4 NIPSNAP3B STX1A GABRG2 COX6C PYGL QDPR NDUFB8 PRELP FBN1 PSMB10 HCLS1 ITGA1 EPS15L1 CD200 MATR3 CDC50A STK24 ATP5PO ATP6V1D NAPG MAGT1 PSAP RRP9 ENG HSDL1 ITGB3 CKMT1A LAMB2 MVP PECAM1 CSNK2A1 RAB3B GRIA3 ARPC1B CEP170B ANXA7 MDH2 DOK3 IGSF21 CACNB3 NDUFB3 NOVA1 WASF1 SLC12A5 TUBA8 SEPTIN3 SLC4A10 RAC1 DUT SLC6A1 AUH PEA15 ACTN2 NDUFS1 RALA NDRG4 COL12A1 H3C15 TF HNRNPA0 TUBB4B PSMD2 AP1S1 P4HA1 LGMN CCDC61 EIF2S2 ACO2 RHOT1 PSMG1 PRKAR1B PIP4K2B MOXD1 ACSL1 ACTN1 EFTUD2 POLR2B RHOB IL1RAP GAS7 TCP11L1 NCS1 CADM2 HRG PHYHIPL TYMP PLCG1 GSDME PABPC4 CSPG4 PRRT2 CBX3 AEBP1 CTBP2 NDUFA9 DCTN3 HSP90AA1 F8A1 FAHD1 NDUFB6 PHF24 EIF2S1 PPM1G NUP35 DDOST YWHAG LASP1 PHACTR1 AGAP3 SART1 PRDX5 SNTA1 COPB1 SCAMP3 COX5A HBD ABI2 PTPRZ1 SNRK AP3B2 MT-ND6 CFH MICAL3 MAP6 NDUFA12 DNAJC5 NT5DC3 MADD NPDC1 ARF1 ITIH4 PSMD3 PRDX3 SEPTIN4 LOC400499 GDI1 NDUFA5 MAG PXDN APBB1 BCAS3 TRIM2 COX5B NCEH1 S100A1 ADSS1 PPP1R1B ARPC1A LIG3 TMEM126A NDRG2 NCAM1 PSMC5 PML ATP2B4 LSAMP ARPC3 SERPINF1 RAB39B PIP5K1C ATP5MF FH S100A11 PHGDH ITPK1 CKB SLC4A1 CEND1 ATP6V1B2 TRIM3 SLC6A17 NDUFA10 NUMBL RAD21 CPE PKM HRAS P3H1 PNP ALDH2 SLC25A22 UQCRC1 AFG3L2 COL5A3 C4BPA MYL6 FLNB P4HB AP2A2 CHCHD3 HP RAB35 CRMP1 NHERF1 PCCB FXYD7 EPS8 CNTN2 NRXN3 GBA1 SBF1 STXBP3 HBG2 DMTN PPFIA2 LGALS1 VAMP1 RCN3 SRGAP2 MSN TGFB1I1 OSBPL9 NAMPT MTCL3 CNRIP1 NDUFA8 CALB2 SEPTIN7 IPO4 PFAS SYNPR CPNE5 DCN RAP1A TINAGL1 CAP1 COX7A1 MYO1F GLUD1 RAPGEF4 HSPBP1 HNRNPC NCKAP1 SYNJ1 SAFB2 JAM3 PFKM GAP43 PCSK1 DNAJB4 WBP2 PDLIM5 CRIP2 RBMX MMRN2 PTGDS VWF CAMK1D ACADM RBBP9 RPL17 NECAP1 PAICS PDXK LAMC1 RSU1 ATG3 SLC2A1 SPTBN2 KIF21A PFDN5 MAL2 TMCO1 RPS6KA2 CASKIN1 CADPS STAM PSMA7 MFSD6 SPARC TUBB2A SEC24B GABRB1 GJA1 REPS2 TNR SNAP91 MAPT LOXL2 C1QC C12orf57 CIT DLAT HAGH NIPSNAP1 GPHN OXR1 SCP2 LANCL1 PPP3CB SLC8A2 HMOX1 LDHA STX7 COL1A2 SMARCA5 CS DLGAP3 FGB NEFL PACSIN1 IGSF8 IRGQ RPS8 MNDA EIF3I SCG2 FAM241B LGI3 PRMT5 NDUFB5 CACNA2D1 PCNA KANK2 APCS SRRT LGI1 CTSB PCYT2 FLOT1 SLC25A5 PFN2 HMGCL GABBR2 PYGM MAPK3 NDRG1 DNAJB6 NDUFV2 SNX5 ITGA2B CTTNBP2 PDE1A CCDC88A RGS7 SULT4A1 FABP7 ITGB1 CRAT CYC1 IMMT CDK5 CFL1 ACSL6 SYN2 TCEAL5 TLN1 YWHAH PLOD1 APOB COX7A2 HK1 ERO1A CNOT12 ATP2A2 NDUFS2 PGAM1 EPB41L2 FAM184A DPYSL5 CHCHD6 SNAP29 NCAM2 ATCAY NAPA GMPS MAP2K1 PCSK1N FGA TPD52 MYH9 AKR1C3 TTN ATP5PB PFN1 UQCRC2 RAB1A NDUFS4 PLCB1 DYSF PYGB CLTC ACOT7 FASTKD4 RTN1 ADD3 GRIA1 GYPA H1-3 ACYP1 IMPA1 PTGES2 UFD1 KIAA0513 EPB41L3 ATP5ME HAPLN4 RYR2 DCUN1D1 RAB6B COPB2 TM9SF4 ABCE1 POLR2E TAGLN3 FN3K MYADM GPRIN1 CAMK2B TBC1D10B HDLBP TWF1 VTN GPR158 LINGO1 PTPRS DNAJC6 KCNA2 CYRIB PRPF31 RAB10 DCTN2 PCCA SFN SGSM1 VDAC3 TNS3 SLC27A4 SLC44A1 SKP1 HPCA CSE1L ADD2 PDK3 KCTD16 AGO1 SPTBN1 PICALM NNT SERPINA3 NAPB FIP1L1 SLC17A7 APPL2 VCAM1 SLC25A12 ASS1 AIP FANCD2 GRB2 ALDH18A1 STOM DOCK4 NSF OPCML ERMN PREX1 TPM4 GPI UBE2V2 SUSD2 SYNCRIP RIMS1 GATD1 KARS1 VASP SPR HSPA4 ENTPD1 SAMHD1 PALM2AKAP2 SLC25A6 PPP3CA ERLIN2 SV2A TGFBI SPARCL1 PCDH1 ALDH6A1 AP3M1 SYN1 SLC25A3 GLRX5 COL1A1 NCDN SSR1 RAB27B INPP4A XPO1 ECHS1 PSMC2 PPP1R7 UQCRB NRCAM NFS1 PPBP FBLN1 ARF5 CNTN1 RABL6 SYT1 PSD3 DEFA3 NUP205 VDAC1 SH3BGRL2 APOO SMC1A IDH3B POR
Column: 41467_2021_27667_MOESM4_ESM.xlsx-Proteomic-Gene_Name
Caption: ~0.4 were found between similar micro-dissected regions, a value congruent to other recent proteogenomic comparisons**2**  Supplemental Data S2. Differentially expressed gene sets

Paper: PMC8748638
